Paper: PMC3756014
Source: Rummagene, which extracts columns of genes from supplementary tables. Genes are given as human symbols even where the study used another organism, and not in the table's order.

Column: pone.0072701.s002.doc-0-Gene; pone.0072701.s001.doc-0-Gene
Caption: 35 SNPs that did not reach significance in the association analyses were shown in **Table S2**  Genotype distributions of 35 SNPs not associated with hypertension. (DOC)  Click here for additional data file
Genes (5): ACE, AGT, AGTR1, CYP11B2, REN
